Paper: PMC8814902
Gene lists read by software from the paper's tables and supplementary files (Rummagene). Names were converted to human gene symbols, whatever the organism studied; row order is not kept.

Column: main.nxml--Gene
Caption: acid protease-3 (caspase-3), and vascular endothelial growth factor receptor 2 (VEGFR2) are mentioned in **Table 1**  Primer sequences used in quantitative real-time PCR experimentGAPDHP53BaxBcl-2Caspase-3p21VEGFR2
Genes (5): BCL2 GAPDH KDR TCEAL1 TP53
